Paper: PMC7227232
Source: Rummagene, which extracts columns of genes from supplementary tables. Genes are given as human symbols even where the study used another organism, and not in the table's order.

Column: 12864_2019_5537_MOESM3_ESM.xlsx-Sheet1-Additional_file_3_Additional_candidate_genes_top-ranked_in_selected_regions_of_15_Russian_sheep_breeds
Caption: were found in the regions containing the genes KIT on OAR6, and KITLG on OAR**3**  Additional candidate genes top-ranked in selected regions of 15 Russian sheep breeds. (XLSX 11 kb)
Genes (20): EEF1A2 VEGFA BNC2 FRY GDF9 JMJD1C ALX4 LIN28B IRF2BP2 LRP8 FADS1 MYADM MINPP1 NTN1 APOBR ENPP2 FLT1 SENP2 ACSL6 PRKDC
